Paper: PMC7125631
Source: Rummagene, which extracts columns of genes from supplementary tables. Genes are given as human symbols even where the study used another organism, and not in the table's order.

Column: main.nxml--Receptor
Caption: of clinical trials involving TLR agonists as new adjuvants is ever increasing [32, 33] (**Table 1**)  Human TLR agonists used as adjuvants in vaccine formulations in clinical trials or licensed vaccinesaTLR1 (with TLR2)TLR2TLR3TLR4TLR5TLR6 (with TLR2)TLR7TLR8TLR9TLR10TLR11
Genes (8): TLR3 TLR7 TLR10 TLR5 TLR2 TLR4 TLR8 TLR9
